Paper: PMC12581284
Gene lists read by software from the paper's tables and supplementary files (Rummagene). Names were converted to human gene symbols, whatever the organism studied; row order is not kept.

Column: 12917_2025_5078_MOESM2_ESM.docx-0-Gene
Genes (13): APLP1 ARPP21 CDHR1 EPHX2 FSCN1 GAPDH GNAL GSTM3 NPR1 PDZD2 TCAP TMEM151A TRH
